Gene lists read by software from the paper's tables and supplementary files (Rummagene). Names were converted to human gene symbols, whatever the organism studied; row order is not kept.

Genes (25): CCN2, IGF1R, EIF2AK2, TNFRSF11B, CALCR, SIRT1, IRF1, DLL3, PRRT2, FGF21, PIAS3, MAFB, MMP13, HMOX1, PPARA, TLR4, TNFSF11, PTEN, LGR4, IGF2, MITF, TRAF6, TNFRSF1B, TNFRSF11A, BMF
Column: SCI2020-4813140.nxml--Validated_target_s

Paper: PMC7468661
